Source: Rummagene, which extracts columns of genes from supplementary tables. Genes are given as human symbols even where the study used another organism, and not in the table's order.

Genes (7): P2RX6, P2RX4, P2RX2, P2RX7, P2RX1, P2RX5, P2RX3
Column: v1.xml-Table_1-Receptor_Subtype

Genes (8): P2RY6, P2RY4, P2RY2, P2RY1, P2RY12, P2RY14, P2RY13, P2RY11
Column: v1.xml-Table_2-ReceptorSubtype

Paper: PMC3439567
